Paper: PMC5684139 (part 3 of 6)
Source: Rummagene, which extracts columns of genes from supplementary tables. Genes are given as human symbols even where the study used another organism, and not in the table's order.

Column: 41467_2017_1747_MOESM10_ESM.xlsx-CF-Unnamed_1
Caption: Globally, 609 (5.**8**)  Supplementary Data 8
Genes (25): ACVR1, ADGRD1, ASGR2, BDKRB2, C5AR1, CD163, CDH2, ERBB3, FCGR2A, FCGR3A, HMMR, IL1RAP, LDLRAP1, LGR6, LILRA3, MET, NPR3, NTRK2, PTPN3, PTPRZ1, ROR1, TGFBR1, TLR8, TRAF5, UNC5B

Column: 41467_2017_1747_MOESM9_ESM.xlsx-CF_2fold_up-Unnamed_1
Caption: highly purified cell populations with values for CFs, AFs, ECs, and SMCs of 96%, 9**7**  Supplementary Data 7
Genes (560): ABCC5, ABCG2, ABHD17C, ABI3BP, ABRAXAS1, ACTN4, ACVR1, ADAMTS7, ADAMTS8, ADGRD1, ADIPOQ, AGAP1, AGPAT1, AGR2, AHR, AKR1B10, AKR1C1, ALDH1A2, ALDH1B1, ALDH3A1, ALDH5A1, ALG11, ALG12, ALKBH1, ALKBH4, ALPK2, AMBP, ANK2, ANK3, ANKRD39, ANKRD52, ANKS3, ANLN, AP1AR, AP1S3, AP3B2, APC, APOBEC3B, APOF, AQP1, ARG2, ARGLU1, ARHGEF25, ARHGEF9, ARMC5, ARMCX5, ASB15, ASGR2, ASH1L, ATAD2, ATF6, ATP7A, ATXN1L, AURKB, B3GNT2, BAZ1A, BCAN, BCDIN3D, BDKRB2, BLTP3A, BMAL1, BMP10, BOK, BPIFA1, BRAF, C16orf46, C5AR1, CA14, CACNA2D1, CACNB4, CADM1, CALB2, CAP2, CASTOR1, CCL16, CCNA2, CCNYL1, CD14, CD163, CD180, CD200, CD38, CDH2, CDH24, CDK5RAP1, CELF2, CEP57, CEP76, CES1, CETN3, CETP, CGAS, CGN, CHRDL1, CLASP2, CLDND1, CLIP4, CLUH, CMSS1, CNN1, CNOT7, CNST, COA5, COCH, COL11A2, COL13A1, COL4A3, COL4A4, COL4A6, COL5A1, COL7A1, COL8A2, COLGALT2, CORO1C, CORO6, CPA4, CS, CSDC2, CSRP2, CST6, CSTA, CTDSP1, CTDSPL, CTIF, CTNNAL1, CTNND1, CUX1, CYP2S1, CYP4X1, DAAM1, DACT1, DAPK1, DCAF5, DCBLD1, DDI2, DEPDC7, DGKB, DHX33, DHX35, DIAPH3, DIPK1A, DLGAP5, DMD, DNAJC14, DNAJC16, DNAJC28, DOCK6, DOLPP1, DOP1A, DPEP2, DPP4, DPY19L3, EFCAB7, EFEMP1, EGFL7, EIF4G3, ELAPOR2, ELL, ELN, ENC1, ENPP7, EPPK1, EPX, ERBB3, ERN1, ERO1B, ETV6, EXOC7, F3, FAAH, FAM169A, FAM241B, FASTKD5, FAT1, FBLN2, FBN1, FBN2, FBP2, FBXO44, FCGR2A, FCGR3A, FETUB, FHAD1, FLNA, FLRT3, FMO3, FN1, FNBP1, FNBP1L, FNDC1, FOXC2, FRK, FST, FSTL3, FUCA1, FXYD1, FYTTD1, GABPB1, GATA4, GATD3, GDF6, GGT1, GLA, GLB1L2, GMNN, GNA12, GNAO1, GOLT1B, GPT2, GSTA3, GTPBP8, GZF1, HACD1, HAGH, HAPLN3, HBD, HBG2, HDLBP, HECW2, HGD, HLA-B, HLA-C, HLA-DPB1, HLA-DRB5, HMCN1, HMCN2, HMGCS2, HMMR, HNRNPC, HNRNPM, HSPBAP1, ICAM5, ID4, IL18, IL1RAP, IMPDH2, INAFM2, INO80, INPP5B, IRAG1, ISCA1, ITGA11, ITGA8, ITGBL1, ITIH4, JAM2, KALRN, KANK1, KCNQ5, KCTD17, KIAA1549L, KIF20A, KIF21A, KIF4A, KLF3, KLHDC10, KLHL21, KRT18, KRT19, LACC1, LACRT, LARGE1, LDB3, LDLRAP1, LEP, LFNG, LGR6, LHFPL6, LILRA3, LMO7, LNX2, LOXL1, LOXL2, LRRC25, LRRN4, LSM10, LTBP1, LTC4S, LY96, MACIR, MAGI1, MALT1, MAP3K7CL, MAP6, MAST3, MATN2, MAVS, MCRS1, MDGA1, MED20, MEGF6, MEST, MET, METTL5, MEX3C, MFAP2, MID1, MIGA1, MKI67, MKS1, MN1, MNS1, MPC2, MPP7, MPZL3, MRNIP, MROH2B, MSL1, MSL3, MTA3, MTHFD1, MTHFD2, MTRF1L, MTTP, MYH11, MYH7B, MYL3, MYL7, MYO7A, MYOM2, MYRF, MYRIP, NACC2, NAT2, NAV3, NCAPG2, NDUFAF1, NEK8, NEURL4, NFASC, NFATC3, NGRN, NIN, NIPA2, NKRF, NOA1, NOG, NOLC1, NPM3, NPR3, NRK, NSD3, NTRK2, OAZ2, OPA3, ORC5, OSBPL10, OXNAD1, PACSIN3, PAG1, PAH, PALM3, PAMR1, PBX3, PCBP4, PCDHB2, PCOLCE2, PDCD1LG2, PDCD6IP, PDE10A, PDE1A, PDE5A, PDGFD, PDLIM2, PDLIM3, PDLIM7, PET117, PGC, PICALM, PIPOX, PITPNM3, PKHD1L1, PKP2, PKP4, PLA2G12A, PLAAT3, PLBD1, PLCB4, PLCE1, PLS1, PLXNA3, PNMA2, POLI, PPDPF, PPIC, PPM1H, PPME1, PPP1R1B, PPP1R3A, PRICKLE2, PRKCI, PRPS2, PRR15, PRSS23, PRSS3, PSD3, PSMG2, PSTPIP1, PSTPIP2, PTPDC1, PTPN3, PTPRZ1, PXDC1, PXMP4, PYGM, PYROXD1, RAB11FIP1, RACGAP1, RAP1GAP2, RAP1GDS1, RAPH1, RARRES2, RASAL1, RASSF5, RBM45, RBM47, RBPMS, RGP1, RGPD8, RHBDD3, RMI1, RNASET2, ROR1, RPS3, RRBP1, RUNDC1, RUNX2, S100A1, SALL2, SAMD8, SARDH, SBK2, SBK3, SBSPON, SCAF11, SCAMP2, SCUBE3, SDK2, SENP6, SERAC1, SERPINA1, SERPINB5, SESN3, SETX, SFRP4, SFXN5, SGPP1, SHB, SHISA4, SIMC1, SKP2, SLC19A2, SLC19A3, SLC22A23, SLC25A17, SLC25A38, SLC2A9, SLC36A4, SLC41A3, SLC4A4, SLC6A4, SLC7A11, SLC7A5, SLC7A6, SMC5, SNAP91, SNAPC1, SNX13, SORBS1, SPAG9, SPIRE1, SPRY1, SPTLC3, SRXN1, SSX2IP, ST3GAL4, STARD3, STARD5, STARD7, STK17B, STX11, SUGP2, SULT1A1, SYBU, SYNGR1, SYNPO, SYNPO2L, TAF2, TAPT1, TCHP, TEAD3, TECRL, TEX2, TFPI, TGFB2, TGFBR1, TGM1, THAP4, THBS3, THEM6, THSD4, TINAGL1, TK1, TK2, TLR8, TMEM132C, TMEM14C, TMEM243, TMEM41A, TMEM69, TMEM97, TNC, TNFRSF11B, TOP2A, TP53I11, TPM1, TPX2, TRAF5, TRAPPC14, TSTD2, TTC9, TTN, TUBA8, TUFT1, TWSG1, TYROBP, TYSND1, UBE2C, UHRF1, UNC5B, UNC93B1, UQCC1, USP20, USP34, USP6NL, UST, VCAM1, VEZT, VPS13B, VPS72, VSIG4, WASF1, WDR20, WHR1, WNT4, WNT5B, WSB2, XRCC1, ZBTB47, ZDHHC6, ZDHHC8, ZHX2, ZMYM1, ZNF106, ZNF444, ZNF629, ZNF652, ZNF668, ZNF804B, ZNF827

Column: 41467_2017_1747_MOESM9_ESM.xlsx-CF_2fold_up-Unnamed_4
Caption: highly purified cell populations with values for CFs, AFs, ECs, and SMCs of 96%, 9**7**  Supplementary Data 7
Genes (542): ABCC5, ABCG2, ABI3BP, ABRAXAS1, ACTN4, ACVR1, ADAMTS7, ADAMTS8, ADGRD1, ADIPOQ, AGAP1, AGPAT1, AGR2, AHR, AKR1B10, AKR1C1, ALDH1A2, ALDH1B1, ALDH3A1, ALDH5A1, ALG11, ALG12, ALKBH1, ALKBH4, ALPK2, AMBP, ANK2, ANK3, ANKRD39, ANKRD52, ANKS3, ANLN, ANXA8L1, AP1AR, AP1S3, AP3B2, APC, APOBEC3B, APOF, AQP1, ARG2, ARGLU1, ARHGEF25, ARHGEF9, ARMC5, ARMCX5, ASB15, ASGR2, ASH1L, ATAD2, ATF6, ATP7A, ATXN1L, AURKB, B3GNT2, BAZ1A, BCAN, BCDIN3D, BDKRB2, BLTP3A, BMAL1, BMP10, BOK, BRAF, C16orf46, C5AR1, CA14, CACNA2D1, CACNB4, CADM1, CALB2, CAP2, CASTOR1, CCL16, CCNA2, CCNYL1, CD14, CD163, CD180, CD200, CD38, CDH2, CDH24, CDK5RAP1, CELF2, CEP57, CEP76, CES1, CETN3, CETP, CGAS, CGN, CHRDL1, CLASP2, CLDND1, CLIP4, CNN1, CNOT7, CNST, COCH, COL11A2, COL13A1, COL4A3, COL4A4, COL4A6, COL5A1, COL7A1, COL8A2, CORO1C, CORO6, CPA4, CS, CSDC2, CSRP2, CST6, CSTA, CTDSP1, CTDSPL, CTIF, CTNNAL1, CTNND1, CUX1, CYP2S1, CYP4X1, DAAM1, DACT1, DAPK1, DCAF5, DCBLD1, DDI2, DEPDC7, DGKB, DHX33, DHX35, DIAPH3, DIPK1A, DLGAP5, DMD, DNAJC14, DNAJC16, DNAJC28, DOCK6, DOLPP1, DOP1A, DPEP2, DPP4, DPY19L3, EFCAB7, EFEMP1, EGFL7, EIF4G3, ELAPOR2, ELL, ELN, ENC1, ENPP7, EPPK1, EPX, ERBB3, ERN1, ERO1B, ETV6, EXOC7, F3, FAAH, FAM169A, FAM241B, FASTKD5, FAT1, FBLN2, FBN1, FBN2, FBP2, FBXO44, FCGR2A, FCGR3A, FETUB, FHAD1, FLNA, FLRT3, FMO3, FN1, FNBP1, FNBP1L, FNDC1, FOXC2, FRK, FST, FSTL3, FUCA1, FXYD1, FYTTD1, GABPB1, GATA4, GATD3, GDF6, GGT1, GLA, GLB1L2, GMNN, GNA12, GNAO1, GOLT1B, GPT2, GSTA3, GTPBP8, GZF1, HAGH, HAPLN3, HBD, HBG2, HDLBP, HECW2, HGD, HLA-B, HLA-C, HLA-DPB1, HLA-DRB5, HMCN1, HMCN2, HMGCS2, HMMR, HNRNPC, HNRNPM, HSPBAP1, ICAM5, ID4, IL18, IL1RAP, IMPDH2, INMT, INO80, INPP5B, IRAG1, ISCA1, ITGA11, ITGA8, ITGBL1, ITIH4, JAM2, KALRN, KANK1, KCNQ5, KCTD17, KIF20A, KIF21A, KIF4A, KLF3, KLHDC10, KLHL21, KRT18, KRT19, LACRT, LARGE1, LDB3, LDLRAP1, LEP, LFNG, LGR6, LHFPL6, LILRA3, LMO7, LNX2, LOXL1, LOXL2, LRRC25, LRRN4, LSM10, LTBP1, LTC4S, LY96, MACIR, MAGI1, MALT1, MAP6, MAST3, MATN2, MAVS, MCRS1, MDGA1, MED20, MEGF6, MEST, MET, METTL5, MEX3C, MFAP2, MID1, MIGA1, MKI67, MKS1, MN1, MNS1, MPP7, MPZL3, MRNIP, MSL1, MSL3, MTA3, MTHFD1, MTHFD2, MTRF1L, MTTP, MYH11, MYH7B, MYL3, MYL7, MYO7A, MYOM2, MYRIP, NACC2, NAT2, NAV3, NCAPG2, NDUFAF1, NEK8, NEURL4, NFASC, NFATC3, NGRN, NIN, NIPA2, NKRF, NOG, NOLC1, NPM3, NPR3, NRK, NSD3, NTRK2, OAZ2, OPA3, ORC5, OSBPL10, OXNAD1, PABIR2, PACSIN3, PAG1, PAH, PALM3, PAMR1, PBX3, PCBP4, PCDHB2, PCOLCE2, PDCD1LG2, PDCD6IP, PDE10A, PDE1A, PDE5A, PDGFD, PDLIM2, PDLIM3, PDLIM7, PET117, PGC, PICALM, PIPOX, PITPNM3, PKHD1L1, PKP2, PKP4, PLA2G12A, PLAAT3, PLBD1, PLCB4, PLCE1, PLS1, PLXNA3, PNMA2, POLI, PPDPF, PPIC, PPM1H, PPME1, PPP1R1B, PPP1R3A, PRDM15, PRICKLE2, PRKCI, PRPS2, PRR15, PRSS23, PRSS3, PSD3, PSMG2, PSTPIP1, PSTPIP2, PTPDC1, PTPN3, PTPRZ1, PXMP4, PYGM, PYROXD1, RAB11FIP1, RACGAP1, RAP1GAP2, RAP1GDS1, RAPH1, RARRES2, RASAL1, RASSF5, RBM45, RBM47, RBPMS, RGP1, RGPD8, RHBDD3, RMI1, RNASET2, ROR1, RPS3, RRBP1, RUNDC1, RUNX2, S100A1, SALL2, SAMD8, SARDH, SBK2, SCAF11, SCAMP2, SCUBE3, SDK2, SENP6, SERAC1, SERPINA1, SERPINB5, SESN3, SETX, SFRP4, SFXN5, SGPP1, SHB, SHISA4, SKP2, SLC19A2, SLC19A3, SLC22A23, SLC25A17, SLC25A38, SLC2A9, SLC36A4, SLC41A3, SLC4A4, SLC6A4, SLC7A11, SLC7A5, SLC7A6, SMC5, SNAP91, SNAPC1, SNX13, SORBS1, SPAG9, SPIRE1, SPRY1, SPTLC3, SRXN1, SSX2IP, ST3GAL4, STARD3, STARD5, STARD7, STK17B, STX11, SUGP2, SULT1A1, SYBU, SYNGR1, SYNPO, SYNPO2L, TAF2, TAPT1, TCHP, TEAD3, TECRL, TEX2, TFPI, TGFB2, TGFBR1, TGM1, THAP4, THBS3, THSD4, TINAGL1, TK1, TK2, TLR8, TMEM132C, TMEM14C, TMEM185B, TMEM41A, TMEM69, TMEM97, TNC, TNFRSF11B, TOP2A, TP53I11, TPM1, TPX2, TRAF5, TRAPPC14, TSTD2, TTC9, TTN, TUBA8, TUFT1, TWSG1, TYROBP, TYSND1, UBE2C, UHRF1, UNC5B, UNC93B1, USP20, USP34, USP6NL, UST, VCAM1, VEZT, VPS13B, VPS72, VSIG4, WASF1, WDR20, WHR1, WNT4, WNT5B, WSB2, XRCC1, ZBTB47, ZDHHC6, ZDHHC8, ZHX2, ZMYM1, ZNF444, ZNF629, ZNF652, ZNF668, ZNF804B, ZNF827

Column: 41467_2017_1747_MOESM9_ESM.xlsx-AF_2fold_up-Gene_names
Caption: highly purified cell populations with values for CFs, AFs, ECs, and SMCs of 96%, 9**7**  Supplementary Data 7
Genes (716): A4GALT, AADAC, AAR2, ABCA9, ABHD13, ABHD2, ABHD4, ABTB1, ACAN, ACP5, ACTR5, ACTR6, ADA2, ADAM22, ADAMTS5, ADCY3, ADGRA2, ADGRD1, ADH1C, ADK, ADPRH, AFG1L, AKAP19, AKR1C4, ALDH1A3, ALG14, ALKAL2, ALKBH6, ALPL, AMER2, AMPH, ANGEL1, ANGPTL2, ANKRD13C, ANKRD27, ANKRD54, ANXA2, AOX1, APBB1IP, APOBEC3G, APOC1, APOL3, APOL6, APPL2, ARAP1, ARHGAP15, ARHGAP28, ARHGAP44, ARMH3, ASAP3, ASPA, ATXN3, ATXN7L3, AZI2, B9D1, BBOX1, BBS7, BCAS3, BCL2, BCL9L, BIN1, BNIP2, BORCS5, BORCS8, BRAF, BRD7, BRD8, BRD9, BRPF1, BTN3A1, C11orf96, C14orf119, C16orf86, C17orf58, C1R, C1S, C1orf21, C2orf69, C3, C4orf33, C6orf132, C7orf25, CACNA2D2, CACNB3, CADM3, CADPS, CALHM2, CAMP, CAPG, CAPN15, CARHSP1, CARNMT1, CASP2, CAST, CBR3, CBX8, CCDC174, CCDC9, CCDC97, CCN5, CD109, CD248, CD300LG, CD36, CD68, CD70, CDC42BPA, CDC42EP2, CDC42EP4, CDH4, CDKN2C, CELA3B, CELF1, CENPK, CENPQ, CEP112, CEP120, CEP192, CEP350, CFAP97, CFHR2, CHAF1A, CHI3L1, CHL1, CHSY3, CIAO2A, CLCA2, CLDN11, CLN6, CMKLR1, CMTM5, CNKSR2, CNTROB, COBL, COBLL1, COLEC12, CORO2B, CPA3, CPEB3, CRACR2A, CRISPLD2, CRP, CRTC1, CRYAB, CSF1, CSF1R, CSPP1, CSTF2T, CTBP1, CTDSP2, CXCL12, CXXC1, CXXC5, CYB5R2, CYGB, CYP19A1, CYP26B1, CYP7B1, DAAM2, DAGLA, DALRD3, DAPK2, DCLK1, DDA1, DDHD1, DDO, DDX59, DDX60L, DENND4B, DEPDC5, DES, DESI1, DGKQ, DHX58, DLC1, DMD, DNAJB6, DNLZ, DNM1, DPYD, DSN1, DSTYK, DTX3L, DUT, DYNC1I2, EBF1, EBF3, ECM2, EED, EEPD1, EFS, EHBP1, EIF1AD, ELANE, ELF2, ELK1, ELK3, ELN, EMC1, ENGASE, ENO1, ENPEP, EP300, EPB41L3, EPHA4, EPS15L1, ERAP2, ETS1, FADD, FAM111A, FAM193B, FAM76B, FAS, FBLN7, FBXL12, FBXL17, FBXO11, FBXO30, FBXO4, FCN3, FEM1B, FGD1, FITM1, FLRT2, FMNL1, FMR1, FOSL2, FOXK1, FRA10AC1, FRAS1, FUS, GALNT15, GALNT16, GALNT17, GANAB, GANC, GAS7, GBP5, GCHFR, GCNT1, GDPD3, GEMIN6, GFRA1, GINS1, GINS3, GINS4, GLUL, GLYATL1, GNAS, GNB5, GPC6, GPM6B, GRAMD1B, GSE1, GSN, GTF3C2, GUCY1A2, GUCY1B1, HAAO, HAUS1, HAUS3, HAUS4, HAUS6, HAUS7, HBQ1, HCFC2, HDAC10, HDAC5, HECA, HERC3, HIC1, HLA-A, HLA-B, HLA-C, HLA-DQA1, HLA-DQA2, HLA-DRB1, HMGN5, HOOK2, HOXC6, HPDL, HPGDS, HPSE2, HSD3B7, HSPA2, HSPB2, HSPB7, HTATSF1, HTRA3, HYAL1, IDO1, IFIT1, IFIT3, IFRD1, IFT140, IFT22, IFT54, IFT57, IGFBP5, IKBKE, IL13RA2, IL1RN, INTS10, INTS12, INTS8, IQSEC2, IRF2BPL, IRF3, IRF4, IRF9, IRS2, ISLR, ITIH4, ITIH5, JMJD1C, JOSD1, JUNB, JUND, KATNB1, KCTD3, KCTD9, KDM1B, KDM6A, KIAA0408, KIAA0513, KIAA1217, KIF20B, KIF7, KIFC1, KIT, KLF4, KLHL12, KMT2A, KNTC1, KRIT1, KYNU, LAYN, LCMT2, LDB1, LGALS4, LIMS1, LIN52, LLGL2, LMTK2, LPAR1, LPIN2, LRRC14, LRRC45, LRRN4CL, LSAMP, LSP1, LTBP4, LURAP1L, LZTS1, MADD, MAFK, MAP3K2, MAP3K20, MAP3K6, MAP3K8, MAPK13, MAPT, MARCO, MASP1, MASP2, MB, MCM2, MCM4, MCM5, MCM6, MCM7, MCTP1, MDFIC, MEAK7, MED13L, MED18, MED24, MED6, MFSD6, MID2, MITF, MKLN1, MOB3B, MOXD1, MRGPRF, MSANTD2, MSX2, MT-ND2, MTRR, MUS81, MX2, MXRA5, MYH8, N4BP2, NACAD, NAP1L4, NARS1, NATD1, NCALD, NCAPG, NCOA2, NEK1, NFATC2, NFATC2IP, NFATC4, NFIL3, NGFR, NHEJ1, NLRC5, NMRAL1, NOL12, NOVA1, NPHP4, NPTN, NSMCE1, NTAQ1, NUDT15, NUF2, NUP42, NXT2, OLFM1, OLFML2B, ORC2, ORMDL1, OSR2, P2RX7, P3H2, PAK1, PAM, PARP10, PARP2, PARP9, PCDH18, PCDHGA9, PCDHGB7, PCK1, PDK4, PEG10, PEX5, PEX7, PHETA1, PHF1, PHYKPL, PI16, PIBF1, PIGB, PIH1D1, PIP4K2A, PIP5K1C, PIP5KL1, PKLR, PLCL2, PLEKHG4, PLIN2, PLPP3, PLXNC1, PML, PNLIPRP2, POLD1, POLM, POMP, PPFIA2, PPIP5K1, PPP1R14A, PPP1R9A, PPP2R2C, PPP2R3A, PPP2R3B, PPP2R5C, PPP3CB, PRIM2, PRKD3, PRKG2, PRMT7, PROCR, PRPF39, PRR12, PRRX1, PRUNE2, PSMB9, PTER, PTGES, PTPN13, PTPRS, PTS, PXYLP1, QSER1, QTMAN, R3HCC1L, RAB11FIP2, RAB20, RAB34, RAB3IL1, RABGAP1, RALGPS2, RANGRF, RAP1GAP, RASA3, RASGRP2, RASSF1, RASSF8, RB1, RBBP9, RBL2, RBM3, RBMX, RC3H1, RDH5, REM1, RERE, REST, RGL1, RGS19, RIC1, RIN3, RIOK1, RMND5B, RNASE1, RNASE2, RNASEH2B, RNASEH2C, RNF138, RNF168, ROBO1, RPAP2, RPS6KC1, RSBN1, RTN4RL1, RUBCN, RUNX1, RXRB, RYR1, S100P, SAA1, SAMD1, SART3, SBSN, SCARA5, SCYL3, SDC1, SDK1, SECTM1, SEMA7A, SEPSECS, SERPINB4, SESN2, SETD7, SFRP2, SGTB, SIPA1, SIPA1L3, SLC1A3, SLC25A21, SLC2A5, SLC5A3, SLC9A9, SLFN11, SLMAP, SMAD4, SMG1, SMIM19, SMOC2, SNAP47, SNED1, SNUPN, SNX18, SNX29, SNX9, SORCS2, SOS2, SP100, SP3, SPC24, SPC25, SPIN1, SPINDOC, SPRYD3, SRCAP, SSBP2, SSBP3, ST6GAL2, ST6GALNAC4, STAG2, STIM1, STK11, STK17A, STK3, STON2, STX17, STX1A, STXBP4, SUDS3, SUSD2, SYTL2, TADA2B, TAF1C, TAF4, TAMALIN, TANC2, TAPBP, TBC1D2, TBC1D2B, TBC1D4, TBX18, TBX5, TCF12, TCF20, TCP11L2, TDRD3, TDRD7, TENM2, TEPSIN, TERF2IP, TGFBR3, THAP12, THG1L, THTPA, TIPE2, TLN2, TLR3, TMEM119, TMEM141, TMEM161B, TMEM176B, TMEM182, TMEM254, TMEM40, TMEM98, TMOD2, TMOD4, TMPO, TNFAIP2, TNIP2, TNR, TNRC6B, TNS1, TNS2, TNXB, TOMM20, TOP3B, TPPP3, TRAF3IP2, TRAK1, TRHDE, TRIM13, TRIM2, TRIM38, TRIM72, TRMT10A, TRMT2B, TRPV4, TSEN15, TSEN54, TSHZ2, TSLIG3C, TSPAN18, TTC14, TTC4, TTC7A, TTF1, TTN, TUBGCP4, TUBGCP6, TULP3, TWIST2, TYMP, UBA7, UBE2L6, UBL7, UBN1, UFSP1, UNK, UPF3A, USP40, VASN, VGLL3, VIT, VRK1, VSTM4, WDFY2, WDR19, WDR53, WDR62, WEE1, WNT10B, WTIP, XPNPEP2, YAE1, YEATS4, ZBTB3, ZBTB40, ZC2HC1A, ZC3H14, ZCCHC14, ZCCHC24, ZDHHC20, ZDHHC3, ZEB2, ZFAND6, ZFP36L1, ZFYVE19, ZHX1, ZKSCAN1, ZNF146, ZNF280D, ZNF281, ZNF346, ZNF384, ZNF395, ZNF407, ZNF436, ZNF462, ZNF511, ZNF646, ZNF688, ZNF740

Column: 41467_2017_1747_MOESM9_ESM.xlsx-AF_2fold_up-Unnamed_4
Caption: highly purified cell populations with values for CFs, AFs, ECs, and SMCs of 96%, 9**7**  Supplementary Data 7
Genes (703): A4GALT, AADAC, ABCA9, ABHD13, ABHD2, ABHD4, ABI3BP, ABTB1, ACAN, ACP5, ACTR5, ACTR6, ADA2, ADAM22, ADAMTS5, ADCY3, ADGRA2, ADGRD1, ADH1C, ADK, ADPRH, AFG1L, AKAP19, AKR1C4, ALDH1A3, ALG14, ALKAL2, ALKBH6, ALPL, AMPH, ANGEL1, ANGPTL2, ANKRD13C, ANKRD27, ANKRD54, ANXA2, AOX1, APBB1IP, APOBEC3G, APOC1, APOL3, APOL6, APPL2, AQP7, ARAP1, ARHGAP15, ARHGAP28, ARHGAP44, ARMH3, ASAP3, ASPA, ATXN3, ATXN7L3, AXL, AZI2, B9D1, BBOX1, BBS7, BCAS3, BCL2, BCL9L, BIN1, BNIP2, BORCS5, BORCS8, BRAF, BRD7, BRD8, BRD9, BRPF1, BTN3A1, C11orf96, C14orf119, C16orf86, C17orf58, C1R, C1S, C1orf21, C2orf69, C3, C4orf33, C6orf132, C7orf25, CACNA2D2, CACNB3, CADM3, CADPS, CALHM2, CAMP, CAPG, CARHSP1, CARNMT1, CASP2, CAST, CBR3, CBX8, CCDC9, CCDC97, CCN5, CD109, CD248, CD300LG, CD36, CD68, CD70, CDC42BPA, CDC42EP2, CDC42EP4, CDH4, CDKN2C, CELA3B, CELF1, CENPK, CENPQ, CEP112, CEP120, CEP192, CEP350, CFHR2, CHAF1A, CHEK1, CHI3L1, CHL1, CHSY3, CIAO2A, CLCA2, CLDN11, CLN6, CMKLR1, CMTM5, CNKSR2, CNTROB, COBL, COBLL1, COLEC12, CORO2B, CPA3, CPEB3, CRISPLD2, CRP, CRTC1, CRYAB, CSF1, CSF1R, CSPP1, CSTF2T, CTBP1, CTDSP2, CXCL12, CXXC1, CXXC5, CYB5R2, CYGB, CYP19A1, CYP26B1, CYP7B1, DAAM2, DAGLA, DALRD3, DAPK2, DCLK1, DDA1, DDHD1, DDO, DDX59, DDX60L, DENND4B, DEPDC5, DES, DGKQ, DHX58, DLC1, DMD, DNAJB6, DNLZ, DNM1, DPYD, DSN1, DSTYK, DTX3L, DUT, DYNC1I2, EBF1, EBF3, ECM2, EED, EEPD1, EFS, EHBP1, EIF1AD, ELANE, ELF2, ELK1, ELK3, ELN, ENGASE, ENO1, ENPEP, EP300, EPB41L3, EPHA4, EPS15L1, ERAP2, ETS1, EVI5L, FADD, FAM111A, FAM193B, FAM76B, FAS, FBLN7, FBXL12, FBXL17, FBXO11, FBXO30, FBXO4, FCN3, FEM1B, FGD1, FITM1, FLRT2, FMNL1, FMR1, FOSL2, FOXK1, FRA10AC1, FRAS1, FUS, GALNT17, GANAB, GANC, GAS7, GBP5, GCHFR, GCNT1, GDPD3, GEMIN6, GFRA1, GINS1, GINS3, GINS4, GLUL, GLYATL1, GNAS, GNB5, GPC6, GPM6B, GRAMD1B, GSE1, GSN, GTF3C2, GUCY1A2, GUCY1B1, HAAO, HAUS1, HAUS3, HAUS4, HAUS6, HAUS7, HBQ1, HCFC2, HDAC10, HDAC5, HECA, HEMK2, HERC3, HIC1, HLA-A, HLA-B, HLA-C, HLA-DQA1, HLA-DQA2, HLA-DRB1, HMGN5, HOOK2, HOXC6, HPDL, HPGDS, HPSE2, HSD3B7, HSPA2, HSPB2, HSPB7, HTATSF1, HTRA3, HYAL1, IDO1, IFIT1, IFIT3, IFRD1, IFT140, IFT54, IFT57, IGFBP5, IKBKE, IL13RA2, IL1RN, INTS10, INTS12, INTS8, IQSEC2, IRF2BPL, IRF3, IRF4, IRF9, IRS2, ISLR, ITIH4, ITIH5, JMJD1C, JOSD1, JUNB, JUND, KATNB1, KCTD3, KCTD9, KDM1B, KDM6A, KIAA0408, KIAA0513, KIAA1217, KIF20B, KIF7, KIFC1, KIT, KLF4, KLHL12, KNTC1, KRIT1, KYNU, LAYN, LCMT2, LDB1, LGALS4, LIMS1, LIN52, LLGL2, LMTK2, LPAR1, LPIN2, LRRC14, LRRC45, LRRN4CL, LSAMP, LSP1, LTBP4, LZTS1, MADD, MAFK, MAP3K2, MAP3K20, MAP3K6, MAP3K8, MAPK13, MAPT, MARCO, MASP1, MASP2, MB, MCM2, MCM4, MCM5, MCM6, MCM7, MCTP1, MDFIC, MED13L, MED18, MED24, MED6, MFSD6, MID2, MITF, MKLN1, MMP23B, MOXD1, MRGPRF, MSX2, MTRR, MUS81, MX2, MXRA5, MYH8, N4BP2, NACAD, NAP1L4, NARS1, NCALD, NCAPG, NCOA2, NEK1, NFATC2, NFATC2IP, NFATC4, NFIL3, NGFR, NHEJ1, NLGN4Y, NLRC5, NMRAL1, NOL12, NOVA1, NPHP4, NPTN, NSMCE1, NTAQ1, NUDT15, NUF2, NUP42, NXT2, OLFM1, OLFML2B, ORC2, ORMDL1, OSR2, P2RX7, P3H2, PAK1, PAM, PARP10, PARP2, PARP9, PCDH18, PCDHGA9, PCDHGB7, PCK1, PDK4, PEG10, PEX5, PEX7, PHETA1, PHF1, PI16, PIBF1, PIGB, PIH1D1, PIP4K2A, PIP5K1C, PIP5KL1, PKLR, PLCL2, PLEKHG4, PLIN2, PLPP3, PLXNC1, PMF1, PML, PNLIPRP2, POLD1, POLM, POMP, POPDC2, PPFIA2, PPIP5K1, PPP1R14A, PPP1R9A, PPP2R2C, PPP2R3A, PPP2R3B, PPP2R5C, PPP3CB, PRIM2, PRKD3, PRKG2, PRMT7, PROCR, PRPF39, PRR12, PRRX1, PRUNE2, PSG5, PSMB9, PTER, PTGES, PTPN13, PTPRS, PTS, QSER1, QTMAN, RAB11FIP2, RAB20, RAB34, RAB3IL1, RABGAP1, RALGPS2, RANGRF, RAP1GAP, RASA3, RASA4, RASGRP2, RASSF1, RASSF8, RB1, RBBP9, RBL2, RBM3, RBMX, RC3H1, RDH5, REM1, RERE, REST, RGL1, RGS19, RIN3, RIOK1, RMND5B, RNASE1, RNASE2, RNASEH2B, RNASEH2C, RNF138, RNF168, ROBO1, RPAP2, RPS6KC1, RSBN1, RTN4RL1, RUBCN, RUNX1, RXRA, RXRB, RYR1, S100P, SAA1, SAMD1, SAR1B, SART3, SBSN, SCARA5, SCYL3, SDC1, SDK1, SECTM1, SEMA7A, SEPSECS, SERPINB4, SESN2, SETD7, SFRP2, SGTB, SIPA1, SIPA1L3, SLC1A3, SLC25A21, SLC2A5, SLC5A3, SLC9A9, SLFN11, SLMAP, SMAD4, SMG1, SMOC2, SNAP47, SNED1, SNUPN, SNX18, SNX29, SNX9, SORCS2, SOS2, SOX8, SP100, SP3, SPC24, SPC25, SPIN1, SPINDOC, SPRYD3, SRCAP, SSBP2, SSBP3, ST6GAL2, ST6GALNAC4, STAG2, STIM1, STK11, STK17A, STK3, STON2, STX17, STX1A, STXBP4, SUDS3, SUSD2, SYTL2, TADA2B, TAF1C, TAF4, TAMALIN, TANC2, TAPBP, TBC1D2, TBC1D2B, TBC1D4, TBX18, TBX5, TCF12, TCF20, TCP11L2, TDRD3, TDRD7, TERF2IP, TGFBR3, THAP12, THG1L, THTPA, TIPE2, TLN2, TLR3, TMEM119, TMEM141, TMEM161B, TMEM176B, TMEM182, TMEM40, TMEM98, TMOD2, TMOD4, TMPO, TNC, TNFAIP2, TNIP2, TNR, TNRC6B, TNS1, TNXB, TOMM20, TOP3B, TPPP3, TRAF3IP2, TRAK1, TRHDE, TRIM13, TRIM2, TRIM38, TRIM72, TRMT2B, TRPV4, TSEN15, TSEN54, TSHZ2, TSLIG3C, TSPAN18, TTC14, TTC4, TTC7A, TTF1, TTN, TUBGCP4, TUBGCP6, TULP3, TWIST2, TYMP, UBA7, UBE2F, UBE2L6, UBL7, UBN1, UFSP1, UNK, UPF3A, USP40, VASN, VGLL3, VIT, VRK1, WDFY2, WDR19, WDR53, WDR62, WEE1, WNT10B, WTIP, XPNPEP2, YEATS4, ZBTB3, ZBTB40, ZC3H14, ZCCHC14, ZCCHC24, ZDHHC20, ZDHHC3, ZEB2, ZFAND6, ZFP36L1, ZFYVE19, ZHX1, ZKSCAN1, ZNF146, ZNF280D, ZNF281, ZNF346, ZNF384, ZNF395, ZNF407, ZNF436, ZNF462, ZNF511, ZNF646, ZNF688, ZNF740, ZNG1E

Column: 41467_2017_1747_MOESM9_ESM.xlsx-EC_2fold-Gene_names
Caption: highly purified cell populations with values for CFs, AFs, ECs, and SMCs of 96%, 9**7**  Supplementary Data 7
Genes (951): A1BG, AADAT, ABCA3, ABCB11, ABHD18, ABITRAM, ABLIM2, ABLIM3, ACAP3, ACKR3, ACMSD, ACOT9, ACTG1, ACTG2, ACTR8, ACVRL1, ADAM11, ADAM15, ADAP1, ADGRF5, ADGRL1, ADGRL4, ADH1A, ADH4, ADM, ADSS2, AFAP1L1, AFAP1L2, AFDN, AGFG2, AGPAT5, AIF1L, AKAP13, ALDH2, ALOX5AP, AMZ2, ANG, ANGPT2, ANGPTL4, ANK1, ANKRD1, ANXA3, AP1S2, APBA1, APH1A, APLP2, APOA5, APOBEC3C, APOBR, APOE, ARAP3, ARHGAP25, ARHGAP26, ARHGAP27, ARHGAP29, ARHGAP31, ARHGAP4, ARHGAP45, ARHGDIB, ARHGEF15, ARHGEF28, ARHGEF7, ARL8A, ARMC10, ARRB1, ARSD, ARSL, ART3, ARVCF, ASB2, ASB7, ASPN, ASRGL1, ATF6B, ATF7, ATG4A, ATG4B, ATG5, ATP1B2, ATP2A2, ATP2A3, ATP2C1, ATP5F1B, ATP5IF1, B2M, B3GNT7, BAAT, BACE2, BAG1, BAZ2A, BBC3, BCAR1, BCR, BECN1, BHMT, BMP6, BMPR2, BMS1, BMX, BPNT1, BPTF, BST2, BUD31, C10orf90, C16orf96, C18orf21, C1QTNF5, C1QTNF7, C1QTNF8, C1orf35, CA8, CADPS2, CALCRL, CALML5, CAMK2A, CARD19, CARD8, CARD9, CARTPT, CASP10, CASP6, CASZ1, CAV2, CAV3, CBR4, CBX5, CCDC149, CCDC69, CCDC85B, CCDC88C, CCND1, CCT6B, CD274, CD2BP2, CD47, CD82, CD8A, CD9, CD93, CDC26, CDC34, CDC37, CDC42EP5, CDH17, CDH5, CDK16, CDK17, CDK18, CDKN2B, CDYL, CEACAM1, CEP104, CEP152, CFAP298, CHCHD1, CHCHD7, CHMP1A, CHRD, CHRM2, CHST7, CIB1, CILP2, CKS1B, CLDN5, CLEC14A, CLEC2B, CLTCL1, CLUH, CMAS, CMPK2, CNBP, CNOT6, CNOT6L, CNRIP1, CNTN3, COA3, COA6, COIL, COL11A1, COL18A1, COL4A2, COMP, COMTD1, COP1, CP, CPA1, CPNE2, CPNE8, CPPED1, CPSF1, CPT1A, CPT1B, CPTP, CRACR2B, CRYL1, CSGALNACT1, CSNK1E, CTNNBIP1, CTSS, CWC15, CWC25, CYB5R4, CYFIP2, CYP2J2, CYRIA, CYTH1, CYTL1, DCHS1, DDC, DDI2, DDX49, DDX55, DEF8, DENND4C, DGAT1, DGKZ, DHRS11, DIPK2B, DLG4, DMAC2L, DMTN, DNAAF9, DNAJB4, DNASE1L1, DOCK4, DOCK6, DOCK9, DPP3, DPY19L4, DPYSL5, DRAM2, DSG1, DTX2, DYNLL1, DYSF, ECSCR, EFCAB14, EFHD2, EFNB2, EHD4, EIF2B4, EIF6, ELMO1, EMCN, ENSA, ENTPD1, EPB41, EPB42, EPHB4, EPHX4, ERC2, ERG, ESAM, ESM1, ESRRA, ETNK1, EXOC6, EXOSC8, EXOSC9, F11R, F2R, FABP4, FABP5, FAHD1, FAM107B, FAM124B, FAM180B, FAM193A, FAM76A, FAM78A, FAM89A, FAR2, FBLIM1, FBXL22, FBXL6, FCGBP, FCGR3B, FCN1, FDPS, FDXR, FERMT3, FES, FGD3, FGD5, FGF23, FGL1, FHL5, FITM2, FLI1, FLNC, FLT1, FLT4, FMNL3, FN3K, FNBP1L, FNTB, FOSL1, FOXO1, FRMD4A, FRYL, FRZB, FYN, FZD4, GABARAPL2, GALE, GASK1B, GBA2, GCA, GDF15, GDPD1, GEMIN2, GET4, GFM1, GGNBP2, GIGYF1, GIMAP1, GIMAP2, GIMAP4, GIMAP6, GIMAP7, GIMAP8, GIPC3, GJA5, GLB1L, GLCE, GLDC, GMFG, GMIP, GNAS, GNG11, GNMT, GOT2, GP5, GPRIN3, GPX1, GPX3, GPX4, GRAP, GRIA2, GRIPAP1, GRWD1, GSDMD, GSPT2, H1-3, H1-5, HAS1, HBE1, HCLS1, HEPACAM, HHIP, HID1, HIP1R, HLA-A, HLA-B, HLA-DQB1, HLA-DRB3, HLA-F, HMG20B, HMGN2, HMOX2, HOMER3, HPR, HPSE, HS1BP3, HSD17B14, HSD17B2, HSPA4L, HSPA8, HSPE1, HTATIP2, HUS1, HYAL2, HYI, ICA1, ICAM2, ID1, ID3, IDH3A, IDH3B, IFT88, IGHMBP2, IL16, IL18R1, IL32, IL34, IL3RA, ILF3, IMMT, IMPA1, INHBA, INIP, INPP4A, INPP5D, INPP5F, INSR, IRAK2, IRF1, IRF6, ISG20, ISG20L2, ISOC1, ITGA6, ITGA9, ITGB3, ITIH2, ITLN1, ITPKB, ITPKC, ITPR2, ITPR3, ITPRID2, ITSN2, JCAD, KANK3, KANK4, KANSL3, KCNK6, KCTD15, KDR, KIAA1671, KIF13B, KIF2C, KLHL18, KLHL4, KLHL5, KLKB1, KMT2D, KYAT1, LAMA5, LAMC2, LARP4, LBR, LCAT, LCN2, LCP2, LEFTY2, LENG8, LEPROT, LEPROTL1, LGALS9, LGI4, LIFR, LIMD2, LIPC, LIPT2, LMOD3, LPA, LPCAT2, LRATD2, LRP2, LRP6, LRRC3B, LRRC8A, LRRC8C, LRRFIP1, LSM2, LSM6, LTO1, LUC7L2, LY75, LYPLA1, LYRM2, MACF1, MAEA, MAFF, MAMDC2, MAN1C1, MANSC1, MAOA, MAP2K6, MAP3K11, MAP4, MAP4K2, MAP4K3, MAP9, MAPK12, MAPK1IP1L, MAT1A, MBD1, MCAM, MCC, ME3, MEA1, MECOM, MED16, MERTK, METTL17, MGST2, MILR1, MKRN1, MLIP, MLLT10, MMAB, MMP28, MMRN1, MMRN2, MNAT1, MOB2, MOG, MON1B, MPZL2, MRPL14, MRPL18, MRPL50, MRPL52, MRPL54, MRPS5, MSMO1, MT-CYB, MTERF2, MTERF3, MTG2, MTMR12, MTSS1, MTUS1, MX1, MYCT1, MYEF2, MYH3, MYH6, MYL7, MYO6, N4BP3, NAA15, NAALAD2, NAB1, NAV2, NBEAL2, NCAM2, NCBP2AS2, NCF2, NDC80, NDUFB11, NDUFC2-KCTD14, NES, NFE2L1, NFKBIE, NHERF2, NHLRC1, NHSL2, NMRK1, NOL4L, NOL7, NOS3, NOSTRIN, NOTCH1, NOTCH4, NOVA2, NPDC1, NRAP, NRCAM, NRGN, NRP2, NSUN4, NTAN1, NUAK1, NUCKS1, NUDT14, NUDT3, NUDT4, NUDT7, NUP210, NXPH3, OAS2, OAT, OCIAD2, OCLN, OFD1, OLFM4, PAK1IP1, PALD1, PALMD, PAN3, PARL, PARS2, PARVB, PCBD1, PCBP2, PCDH1, PCDH12, PCDH17, PCDHB16, PCSK5, PDCD6IP, PDE3B, PDE4D, PDGFRL, PDHX, PDZD2, PECAM1, PERP, PGAP1, PGGT1B, PGLYRP1, PGLYRP2, PGM2L1, PHACTR2, PHF20L1, PHF5A, PHF8, PHOX2B, PIGR, PIK3AP1, PIK3C2B, PIR, PITPNM2, PKIG, PKN1, PKN3, PLA2G4C, PLA2G6, PLAU, PLCG1, PLCG2, PLD1, PLEKHA1, PLEKHA7, PLEKHF2, PLEKHG1, PLEKHM1, PLEKHO1, PLG, PLGRKT, PLIN5, PLK1, PLN, PLP1, PLXNA2, PLXND1, PNLIP, PNP, PODXL, POGK, POLR1D, POLR1F, POLR3H, PON3, PPBP, PPM1L, PPOX, PPP1R13B, PPP1R16B, PPP1R1A, PPP2R1B, PPP2R2A, PPTC7, PREX1, PREX2, PRG2, PRKAR2B, PRKCH, PRKCSH, PRKD2, PROB1, PROZ, PRRG1, PRTN3, PRXL2A, PSMA4, PSMD14, PSMD4, PTPMT1, PTPN1, PTPRB, PTPRE, PTPRF, PUDP, PUM1, PUS3, PVALB, PXN, R3HDM4, RAB3D, RAC2, RALGAPA2, RANBP10, RAP2C, RAPGEF3, RASGRF2, RASIP1, RBPMS2, RCBTB2, RCE1, RDX, RELL1, RENBP, REPIN1, RETN, RETREG1, REXO4, RFK, RFLNB, RGCC, RGS3, RHBDF2, RHOB, RIGI, RIN2, RINT1, RIPK2, RIPOR1, RIT1, RNASE3, RNF149, RNF187, RNF7, ROBO4, RPAIN, RPGR, RPGRIP1, RPIA, RPL35, RPS10, RPS19BP1, RPS6KA1, RRP1B, RSAD1, RWDD1, S1PR1, SAP30BP, SARNP, SCARF1, SCGB1A1, SCGB3A2, SCGN, SCLT1, SDHAF1, SDHB, SEC14L1, SEC22A, SEC61A1, SELENOK, SELENON, SELENOO, SEMA3F, SEMA6B, SEMG2, SENP5, SENP8, SERPINA7, SERPINB8, SERPINB9, SERPIND1, SGCA, SH2B3, SH2D3C, SH3TC1, SHANK3, SHE, SHROOM1, SHROOM2, SHROOM4, SIK2, SIPA1L2, SIRAL1, SIRT3, SLC12A5, SLC1A2, SLC25A13, SLC25A5, SLC27A4, SLC29A1, SLC2A4, SLC35A1, SLC38A7, SLC39A13, SLC39A9, SLC46A3, SLC61A1, SLC71A1, SLIT1, SLITRK4, SLMAP, SMAD2, SMAD6, SMAGP, SMG5, SMG6, SMIM12, SNAP23, SNCA, SNCG, SNIP1, SNRK, SNRPC, SORBS2, SOX18, SP110, SP140L, SPAG1, SPATA20, SPHKAP, SPNS2, SPON1, SPP2, SPPL2A, SPTBN2, SPTBN4, SRCIN1, SRFBP1, SRSF2, ST3GAL6, ST6GAL1, ST6GALNAC3, STAB1, STAT3, STK10, STK33, STOM, STRBP, STRIP2, STX1B, STX3, SUGT1, SULF2, SULT1B1, SVBP, SVIP, SYN2, SYNGR2, SYPL2, SYTL4, SZRD1, TAB3, TACC1, TACC2, TANC1, TARBP2, TBC1D13, TBC1D8, TBCB, TBL3, TCAF2, TCP1, TDP2, TECPR1, TEK, TEPSIN, TES, TFB2M, TFPI2, TGFB3, TGFBRAP1, THBS4, THEM4, THRSP, THSD1, THSD7A, TIE1, TIGAR, TIPE1, TJP2, TLCD3A, TM2D2, TM2D3, TM4SF1, TM4SF18, TM6SF1, TMCC3, TMEM115, TMEM132A, TMEM135, TMEM160, TMEM165, TMEM259, TMEM35B, TMEM51, TMEM88, TMSB4X, TMT1B, TNC, TNFAIP1, TNFRSF10A, TNFRSF10C, TNFRSF1B, TNFSF4, TNK2, TOGARAM2, TOMM34, TOMM40L, TOR2A, TOR4A, TPD52, TPK1, TPM1, TPM3, TRIM24, TRIM36, TRIP12, TRIP4, TRMT1, TRNAU1AP, TRPV2, TSC22D1, TSLIG2, TSPAN14, TSPAN15, TSPAN5, TSPAN6, TSPAN7, TSR3, TTC19, TTC8, TUB, TUBB2A, TXNDC11, TYMS, UAP1L1, UBA2, UBE2D1, UBE2E2, UBE2R2, UBIAD1, UFC1, ULBP2, UNC13B, UPF3B, UPP1, URM1, USE1, USHBP1, UVRAG, VAMP8, VARS2, VDAC2, VDAC3, VKORC1, VMA22, VNN2, VTN, VWF, WBP2, WDR6, WNT2B, WRAP53, WSCD1, XAF1, XKR8, YBX3, YES1, YPEL5, YWHAE, ZBTB9, ZC3H7B, ZCCHC3, ZDHHC13, ZGPAT, ZMIZ1, ZNF618, ZNF624, ZNRF2
